Paper: PMC5916326
Gene lists read by software from the paper's tables and supplementary files (Rummagene). Names were converted to human gene symbols, whatever the organism studied; row order is not kept.

Column: v1.xml-Table_1-Gene
Genes (8): GABRG1, GABRA6, SLC6A11, GABRA1, GABRA2, CYP2E1, ADH1B, CRH
